Paper: PMC12603717
Source: Rummagene, which extracts columns of genes from supplementary tables. Genes are given as human symbols even where the study used another organism, and not in the table's order.

Column: bmjresp-12-1-s002.pdf-0-Gene
Genes (49): ABCC1 ACO1 ACVR1B AGPAT3 AGPS ALOX12 ALOX5 ATF4 ATG4D ATG7 BAP1 CD82 CS CTSB CYB5R1 CYBB EGLN2 EPAS1 FADS1 FAR1 G6PD GABARAPL1 GABARAPL2 GSK3B KEAP1 KRAS LIG3 LPCAT3 MAP1LC3A MAP3K11 MAPK1 MAPK14 MFN2 MYB NCOA4 PEX6 PGD PHF21A POR PRKAA1 SLC1A5 SLC25A28 SLC40A1 TFRC TGFBR1 ULK1 USP7 WIPI1 WIPI2

Column: bmjresp-12-1-s002.pdf-1-SMPD1
Genes (49): ACSL1 AHCY AKT1S1 BEX1 BRD3 BRD4 CAV1 CBS CFL1 CHMP6 CISD2 CREB5 DAZAP1 EGR1 FANCD2 FOXO4 GLRX5 GSTZ1 HELLS IDH2 ISCU KDM3B KDM6B KIF20A MGST1 MLST8 MTF1 MUC1 NDRG1 NEDD4 NEDD4L P4HB PANX2 PARP6 PPARG QSOX1 RBMS1 RRM2 SCD SESN2 SIAH2 SREBF2 STAT3 STK11 TIMP1 TOR2A TXN VCP VDR

Column: bmjresp-12-1-s002.pdf-2-CHMP1A
Genes (50): ABCC5 AEBP2 ATG16L1 ATG5 ATM BACH1 BECN1 BID BRD7 BRPF1 CAMKK2 CDC25A DPP4 ELOVL5 ENO3 EZH2 FURIN GALNT14 GSTM1 HRAS HSPB1 IDO1 IFNG IL1B INTS2 IREB2 KLHDC3 LCN2 LPIN1 MAPK9 METTL14 MIB1 NFE2L2 NR1D2 PANX1 PAQR3 PEBP1 PGRMC1 SIRT1 SIRT2 SLC38A1 SMAD7 SNX5 SOCS1 TBK1 TIMM9 TLR4 TNFAIP3 ULK2 YTHDC2

Column: bmjresp-12-1-s002.pdf-3-CCDC6
Genes (19): ACSL3 AKR1C3 CHMP5 CISD1 DECR1 ENPP2 MEF2C OTUB1 PARP11 PARP12 PARP15 PARP3 PARP8 PPARD RB1 RICTOR SLC3A2 TMBIM4 TRIB2

Column: bmjresp-12-1-s005.pdf-0-TLR4; bmjresp-12-1-s005.pdf-5-SCD
Genes (5): EZH2 GSTM1 RICTOR SCD TLR4

Column: bmjresp-12-1-s005.pdf-1-TLR4
Genes (6): ALOX12 DECR1 EZH2 RICTOR SCD TLR4

Column: bmjresp-12-1-s005.pdf-2-RICTOR
Genes (5): EZH2 MUC1 RICTOR SCD TLR4

Column: bmjresp-12-1-s005.pdf-3-RICTOR
Genes (7): ALOX12 EZH2 GSTM1 MUC1 RICTOR SCD TLR4

Column: bmjresp-12-1-s005.pdf-4-RICTOR
Genes (5): ALOX12 EZH2 GSTM1 RICTOR SCD
